Paper: PMC9352901
Gene lists read by software from the paper's tables and supplementary files (Rummagene). Names were converted to human gene symbols, whatever the organism studied; row order is not kept.

Column: 41419_2022_5129_MOESM10_ESM.docx-0-Gene
Caption: levels of target genes were calculated using the 2 –ΔΔCT method (See Supplementary Table **3**)  Supplementary table 3
Genes (7): DPYSL2, FAP, LDHA, PDK1, PKM, SLC2A3, VEGFA

Column: 41419_2022_5129_MOESM9_ESM.docx-0-Name_of_Antibody
Caption: antibodies overnight at 4 °C. Horseradish peroxidase (HRP)-conjugated secondary antibodies were then incubated for **2**  Supplementary table 2
Genes (11): AKT1, DPYSL2, FAP, HK2, LDHA, PDK1, PFKFB3, PGK1, PKM, SLC2A3, VEGFA
